Paper: PMC7613028
Gene lists read by software from the paper's tables and supplementary files (Rummagene). Names were converted to human gene symbols, whatever the organism studied; row order is not kept.

Column: EMS143665-supplement-Supplemental_Data_File__doc__pdf__etc___6.xlsx-Table_S7-Unnamed_9
Genes (11): ANKRD30A CERS4 DHRS12 FADS2 GLTPD2 LIPC MAF MFSD2A SGPP1 SPTLC3 SYNE2
